Gene lists read by software from the paper's tables and supplementary files (Rummagene). Names were converted to human gene symbols, whatever the organism studied; row order is not kept.

Genes (13): LMCD1, AURKA, BLK, DDX24, ARPP19, TWSG1, CNR2, CEP120, NRROS, GPCPD1, ALDH3B1, POLR2A, CREG1
Column: main.nxml--List_of_differentially_expressed_genes_p_0_05_with_a_fold_change_2_identified_by_microarray
Caption: differentially regulated with a fold chance ≥ 2 and p-value ≤ 0.05 listed in **Table 1**  List of genes differentially regulatedLIASRILPL2STC2FTL12310033F14RIKGSTO11810026J23RIKBST2LOC629364GUSBAP3D1RBM47LOC100044172DYNC1LI1RRM2

Genes (13): LSM14A, TCIRG1, AGPS, PDZD11, AFDN, BLVRB, PANK4, DCPS, ANKRD49, LMCD1, WDR6, ZFYVE26, RBBP7
Column: main.nxml--Unnamed_1

Genes (13): ATP6AP2, HPRT1, PLSCR1, VPREB3, GNAS, HAAO, SRSF11, DEK, CDC5L, CHFR, GPR107, MSH6, RNF145
Column: main.nxml--Unnamed_2

Genes (12): POLE3, CKM, PLEKHA2, POLR3G, VEGFB, RAB8B, NPM3, UBE2G1, SLF2, AATF, STARD13, YBX3
Column: main.nxml--Unnamed_3

Genes (13): EGFL7, DCAF7, SERPINF1, CYTH4, KHK, KEAP1, PRELID3B, CDR2, PSMD8, CALM3, GTF2I, IL12A, CLEC2D
Column: main.nxml--Unnamed_4

Genes (14): EHD1, CYTIP, NANS, SYNCRIP, CBR3, ZNF219, MARCKS, EIF2S2, PICK1, TBC1D10C, EBPL, FCRL5, JAGN1, GSTT1
Column: main.nxml--Unnamed_5

Genes (13): TRUB2, ZBTB17, H2BC11, SHC1, PFN1, SEC63, TMEM11, MIB1, RPN2, FCGR2B, ACTB, VARS1, GPHN
Column: main.nxml--Unnamed_6

Genes (10): RRM2, AP3D1, BST2, DYNC1LI1, GUSB, STC2, RILPL2, RBM47, GSTO1, LIAS
Column: main.nxml--Unnamed_7

Paper: PMC4535928
